Source: Rummagene, which extracts columns of genes from supplementary tables. Genes are given as human symbols even where the study used another organism, and not in the table's order.

Genes (7): IL6, GAPDH, CCL2, IL12A, MRC1, CCL5, SLC2A1
Column: mmc3.docx-0-Primers
Caption: Supplementary Tables

Paper: PMC9900488
